Paper: PMC11461385
Source: Rummagene, which extracts columns of genes from supplementary tables. Genes are given as human symbols even where the study used another organism, and not in the table's order.

Column: Table1.docx-9-Cytokines
Genes (7): CCL2, IL17A, IL18, IL2, IL4, IL5, IL6
